Paper: PMC12806132
Source: Rummagene, which extracts columns of genes from supplementary tables. Genes are given as human symbols even where the study used another organism, and not in the table's order.

Column: QUB2-13-e70012-s001.pdf-20-Abbreviation
Genes (15): CDCA3 ELAVL2 FAM107A GLIPR2 GPR146 GPT2 GRK5 INMT PBRM1 PTPN21 RETREG1 SAPCD2 SEMA5A STX11 THBS3

Column: QUB2-13-e70012-s001.pdf-21-Abbreviation
Genes (13): BNC1 CERS3 CLDN11 CPOX DSG3 ERRFI1 GNB4 IGFBP2 ITGB5 KRT5 NECTIN1 PARP14 PCNA

Column: QUB2-13-e70012-s001.pdf-22-Abbreviation
Genes (20): ACSL4 AGPS BAIAP2L1 BCAM CDC25C CEP68 CTNNA1 EPHX2 GNPAT HK2 HSCB LAMC2 LMO7 MICALL2 MYEF2 NT5DC4 OSBPL3 RACGAP1 SORCS1 TBC1D2
